Paper: PMC12093845
Source: Rummagene, which extracts columns of genes from supplementary tables. Genes are given as human symbols even where the study used another organism, and not in the table's order.

Column: 12935_2025_Article_3803.nxml-Table_1-Gene_name
Genes (9): CCDC110, CENPF, E2F1, GPC3, NPAS2, PEG10, ROBO1, TCF19, TOP2A

Column: 12935_2025_Article_3803.nxml-Table_3-GeneName
Genes (158): ABCA2, ABCC11, ABITRAM, ABRAXAS2, ALKBH1, ALPI, ALPL, ALPP, ANK3, ANXA1, AP4E1, APBA1, APH1B, ARSB, B4GALT4, BRD9, BRIP1, CARNMT1, CAV1, CBFB, CCPG1, CDK6, CERCAM, CHCHD6, CHD9, CLASP2, CPS1, CPT1A, CRBN, CRTAP, CRYAB, CTU1, CYTH3, DBT, DCP1A, DHTKD1, DNAJC16, DPAGT1, DPM3, DYNC1LI2, E4F1, EGFR, EI24, ELMOD2, ELOVL5, EMP2, ENOSF1, ERN1, FAS, FNBP1L, GALNT1, GALNT2, GBP6, GHITM, GPATCH3, HIKESHI, HOXA10, HPD, HSPA5, ID3, IFRD1, IFT140, IL16, ITPR1, L1CAM, LMNB1, LMO7, LNX1, MAL2, MANBA, MAP3K1, MEGF9, METTL15, MOSPD2, MPV17, MRPL14, MS4A14, MUC1, MYH10, NAP1L2, NDUFB11, NDUFS7, NENF, NHSL3, NLN, NOD1, NPAS2, NR4A3, NT5DC3, NUDT15, OR5AC2, OSBPL8, P3H1, P4HA1, PALM, PCDHB13, PDE4D, PEX14, PGAM1, PHF8, PHLDA3, PIP5K1C, PLEKHA1, POMP, PPID, PPIP5K2, PPP2R3C, PTPRM, PYGO1, PYROXD2, RAB2B, RAB8B, RABGAP1L, RAP2A, RASA2, RASSF9, REEP3, RHOB, RO60, RPIA, SCML2, SEC31B, SETDB1, SLC12A5, SLC16A7, SLC25A46, SLC35E1, SLC5A3, SLC6A8, SLC6A9, SMCHD1, SNTB1, SOWAHC, SPICE1, SQOR, STX17, SYNC, TCP11L1, TDO2, TGFBR1, TMED3, TMEM127, TOR2A, TPD52L1, TSPAN8, TTC13, TTN, TYSND1, UBAC2, UBE2D3, UBXN7, USP6NL, WDR1, WNT5A, ZMPSTE24, ZNF274, ZNF318, ZNF91
